Paper: PMC7164960 (part 1 of 2)
Source: Rummagene, which extracts columns of genes from supplementary tables. Genes are given as human symbols even where the study used another organism, and not in the table's order.

Column: elife-51576-supp2.xlsx-Cluster_0-gene
Caption: 2004, ECM and cell adhesion (cluster 3-CAV1, COLs, VCAM1) (Figure 1—figure supplement 2d and **Supplementary file 2**)  Genes differentially expressed in each cluster for the rectus femoris sample
Genes (30): AKR1B1, ALDH1A1, CHCHD10, CSRP2, CTSD, CXCL14, DLK1, FRZB, GNAS, GNG11, GPX3, HES1, IGF1, LAMP1, MGP, MYF6, NDUFB9, NFIA, RASD1, RBP1, RHOB, SIX1, SPARCL1, SPRY1, TAX1BP3, TGFBI, TMEM205, TPD52L1, TSC22D1, TXNIP

Column: elife-51576-supp2.xlsx-Cluster_1-gene
Caption: 2004, ECM and cell adhesion (cluster 3-CAV1, COLs, VCAM1) (Figure 1—figure supplement 2d and **Supplementary file 2**)  Genes differentially expressed in each cluster for the rectus femoris sample
Genes (92): ADM, ARID5B, ARL6IP1, ATF3, BAG3, BTG1, BTG2, CACYBP, CALM1, CCN1, CCNL1, CDKN1A, CEBPB, CEBPD, CFAP20, CFD, CHMP1B, CITED2, CLK1, CRYAB, CSRNP1, CYCS, DDX5, DNAJA1, DNAJB1, DNAJB4, DNAJB6, DUSP1, DYNLL1, EGR1, EIF1, EIF1B, EIF4A3, EIF5, FOS, FOSB, G0S2, GADD45B, GEM, H2AZ1, HERPUD1, HSP90AA1, HSP90AB1, HSPA1A, HSPA1B, HSPA5, HSPA8, HSPB1, HSPD1, HSPE1, HSPH1, ID1, ID2, ID3, IER2, IRF1, JUNB, KLF2, KLF4, MAFF, MAP1LC3B, MCL1, MRPL18, MYADM, MYC, NFKBIA, NR4A1, NXT1, OSER1, PCF11, PNRC1, PPP1R15A, RBM39, RSRP1, SAP18, SAT1, SERTAD1, SFPQ, SOCS3, STAT3, STMN1, TCEAL9, TCP1, TUBA1A, TUBB2A, TUBB4B, UBB, UBC, WSB1, ZFAND2A, ZFAND5, ZFP36

Column: elife-51576-supp2.xlsx-Cluster2-gene
Caption: 2004, ECM and cell adhesion (cluster 3-CAV1, COLs, VCAM1) (Figure 1—figure supplement 2d and **Supplementary file 2**)  Genes differentially expressed in each cluster for the rectus femoris sample
Genes (68): ANGPTL4, BAG3, BAZ1A, BCL3, BHLHE40, C11orf96, CCL2, CCNL1, CDKN1A, CEBPD, CHD1, CHRDL2, CLIC4, CSRNP1, CXCL1, CXCL2, CXCL3, DDX21, DLK1, EIF4A1, EIF5, FLOT1, GADD45A, GADD45B, GEM, HES4, HLA-E, ICAM1, IER2, IER3, IFITM2, IFITM3, IL32, IRF1, KLF10, LDHA, LDLR, MAFF, MSC, MT1A, MT1E, MT1M, MT1X, MT2A, MYC, NAMPT, NFE2L2, NFKBIA, NFKBIZ, NINJ1, NNMT, NPPC, PIM3, PNRC1, PPP1R15A, S100A11, SAT1, SELENOS, SERTAD1, SFPQ, SOCS3, SOD2, STX11, UGCG, WTAP, XBP1, YBX3, ZFP36

Column: elife-51576-supp2.xlsx-Cluster_3-gene
Caption: 2004, ECM and cell adhesion (cluster 3-CAV1, COLs, VCAM1) (Figure 1—figure supplement 2d and **Supplementary file 2**)  Genes differentially expressed in each cluster for the rectus femoris sample
Genes (182): ANAPC11, ANK1, ANKRD10, ANXA11, ANXA2, ANXA6, AP2S1, APOC1, APOE, ARF5, ARID5B, ARPC1B, ARPC2, ARPC3, B2M, BAX, BBLN, BCKDK, BSG, C1QTNF3, C1orf122, CALD1, CALR, CALU, CARD19, CASP4, CAV1, CAV2, CCDC90B, CCND3, CCNG2, CD151, CD44, CD82, CD99, CDH13, CDH15, CFH, CHMP1B, CHRNA1, CLDN5, CLIC4, COL18A1, COL1A1, COL1A2, COL3A1, COL6A1, COL6A2, CTHRC1, CTSF, DAG1, DES, DYNLT1, EEF2, EIF5A, EMC10, EMP3, ENO1, ERGIC3, FABP5, FKBP10, FKBP1A, GADD45G, GAPDH, GLRX3, GPC3, GPM6B, GPX1, GPX4, GRN, GUK1, HEXA, HLA-A, HLA-B, HLA-C, HLA-E, HMGN1, HSP90B1, HSPA6, HSPB1, HSPB2, HSPG2, HSPH1, HTRA1, ID1, IKBIP, IL32, ISOC2, ITGB1, ITPA, JSRP1, KLHL41, LDHA, LGALS1, LMNA, LRRC17, LY6E, MAP2K3, MDK, MEST, MIF, MMP2, MPG, MXRA8, MYDGF, MYL6B, NOB1, NPTX2, OLFML2B, P4HB, PABPC4, PDLIM3, PFN1, PGD, PHPT1, PIGT, PKM, PLIN3, PLOD1, POPDC3, PPDPF, PPP1CA, PRELID1, PRSS23, PSMB5, PSMB9, PSME2, PTGDS, PTMS, PTRHD1, RAB13, RASSF4, RCN1, RGS2, RPL28, RRAD, RTN2, S100A10, S100A13, S100A16, SERF2, SERPINF1, SERPINH1, SGCA, SH3BGRL3, SIK1, SIRT2, SNAI2, SPARC, SPATS2L, SSR4, STAC3, STMN1, SUB1, THEMIS2, THY1, TIMM13, TIMP1, TMED9, TMEM123, TMEM70, TMEM98, TMSB10, TMSB4X, TMT1B, TNNT1, TOB1, TPI1, TPM2, TPM4, TPPP3, TPR, TUBA1C, TXN, TXNL1, TYMP, VAMP5, VIM, VKORC1, VWA1, YBEY, ZFAND2A

Column: elife-51576-supp2.xlsx-Cluster_4-gene
Caption: 2004, ECM and cell adhesion (cluster 3-CAV1, COLs, VCAM1) (Figure 1—figure supplement 2d and **Supplementary file 2**)  Genes differentially expressed in each cluster for the rectus femoris sample
Genes (225): A4GALT, ABCA8, ACTB, ACTG1, ACTN4, ADH1B, ADH5, ADI1, ADIRF, AHNAK, AKAP12, AKAP13, AKR1C2, ALDH2, ALDH9A1, ANGPTL7, ANXA2, AP3S1, APOD, ARGLU1, ARL2, ARL4D, ARPC1A, ARPC1B, ARPC2, ARPC5, BCAP31, BEX3, BNC2, BST2, C19orf33, C1S, CALD1, CALM2, CARHSP1, CAV1, CAV2, CAVIN1, CAVIN2, CAVIN3, CBR1, CCDC3, CCN2, CD151, CD9, CDO1, CFD, CFH, CLTB, COX6C, COXFA4L2, CRIP1, CRTAP, CSRP1, CST3, CSTB, CYB5A, CYB5R3, CYP1B1, CYP4B1, CYTH2, DAAM1, DCN, DCXR, DDAH2, DDIT4, DKK3, DSTN, DYNLRB1, EBF2, EBPL, ECRG4, EFNB1, EID1, ELOB, ENSA, EPB41L2, EPHX1, ETFB, FCGRT, FGL2, FHL1, FIBIN, FKBP5, FKBP8, FLRT2, FTH1, FTL, FXYD1, GAS6, GLUL, GNB2, GSN, GSTM3, GSTM5, GSTP1, H3-3B, HCFC1R1, HINT1, IFI27, IFITM1, IFITM3, IGFBP6, IGFBP7, INHBA, ISCU, ITGA6, ITM2A, ITM2B, KLF5, KRT19, KRTCAP2, LAMA4, LAPTM4A, LGALS1, LMO7, LTBP4, LUM, LY6E, MATN2, MEOX2, MFAP5, MGP, MMP24OS, MXRA8, MYL12A, MYL12B, MYL6, MYL9, NBL1, NGFR, NPDC1, NR2F2, NR4A1, NUCKS1, NUDC, PALMD, PDGFRL, PDLIM1, PDLIM2, PEBP1, PERP, PHGDH, PHLDA3, PHPT1, PIK3R1, PLAC9, PLEKHA4, PLP2, PLSCR4, PNKD, POLR2L, PPDPF, PRDX5, PRELP, PROS1, PTGDS, PTMS, PTN, RAP1B, RARRES2, RBMS1, RBX1, RNASET2, RNH1, S100A10, S100A6, SARAF, SBSPON, SCP2, SDCBP, SEC62, SELENOM, SELENOP, SELENOS, SELENOW, SERF2, SERINC1, SERP1, SERPING1, SFRP4, SFRP5, SLC22A3, SLC29A1, SLC2A1, SLC66A3, SOD3, SPTBN1, SRI, SSR3, STXBP6, SVBP, SYNGR2, TACC1, TAGLN, TCEAL4, TCF4, TECR, THBS4, TIMP1, TIMP2, TJP1, TLE5, TM4SF1, TMBIM6, TMEM47, TMSB10, TMSB4X, TNNC1, TPM1, TPM3, TPM4, TRAM1, TSPAN4, TSR2, TUBA1B, TUBB, TXN, TXNIP, UBE2E2, UGP2, USP53, VIT, VSIR, YBX1

Column: elife-51576-supp2.xlsx-Cluster_5-gene
Caption: 2004, ECM and cell adhesion (cluster 3-CAV1, COLs, VCAM1) (Figure 1—figure supplement 2d and **Supplementary file 2**)  Genes differentially expressed in each cluster for the rectus femoris sample
Genes (330): A4GALT, ACTA1, ACTC1, ACTN2, ACTR1A, ACYP2, ADI1, ADRM1, ADSL, ADSS1, AGL, AK1, ALDH2, ALDH3A2, ALDOA, AMPD1, ANAPC11, ANAPC16, AP2S1, APOBEC2, ARPP21, ART3, ASAH1, ASB8, ATP1A2, ATP2A2, ATP5IF1, ATP5MC2, ATP5MF, ATP5MK, ATP5PD, ATP5PF, BEST3, BIN1, BLCAP, BTNL8, CA3, CACNG1, CALM1, CALML6, CAMK2B, CAP2, CASQ2, CAV3, CAVIN4, CCNG1, CDC42EP3, CDH13, CDKN1A, CEBPG, CFL2, CHCHD10, CHD4, CKB, CKM, CLTB, CMYA5, CNBP, COPZ2, CORO6, COX14, COX17, COX20, COX5A, COX5B, COX6A2, COX7A1, COX8A, COXFA4, CPE, CPEB4, CRLS1, CRYAB, CSDE1, CSNK1A1, CSRP3, CUTC, CYB5R1, CYCS, DCXR, DEPP1, DES, DGCR6, DNAJB6, DNTTIP1, DRG1, DUSP23, DYNC1LI2, ECH1, EEF1A2, EEF2, EFCAB7, EIF1AY, EIF4A2, EIF4E2, ELAVL2, ELN, ELOB, EMC10, ENO3, ETS2, FBXO32, FBXW5, FDXR, FGGY, FHL1, FHL3, FILIP1, FIS1, FITM1, FKBP3, FLNC, FOXO1, FST, FUBP1, FXYD1, GADD45A, GADD45G, GAMT, GAPDH, GAS6, GBE1, GMPR, GPD1, GPX1, GPX4, GTF3C6, GYG1, HADHB, HAGH, HINT1, HMGB2, HNRNPU, HRC, HSDL2, HSPA8, HSPB1, HSPB2, HSPB3, HSPB6, HSPB7, HSPB8, IDH2, IER5, IL32, JAK1, JPH1, KIF1B, KLF13, KLHL40, KLHL41, KPNA3, LDB3, LGI4, LIMCH1, LMO2, LMO7, LMOD2, LRRC28, LSM4, LTAP1, MAGED2, MAP1LC3B, MAP3K20, MAP3K7CL, MAP4, MAP7D1, MB, MBNL1, MEF2C, MIF4GD, MKRN1, MORF4L1, MRPL40, MRPS6, MRPS7, MSI2, MYBPC1, MYBPC2, MYF6, MYH2, MYH8, MYL1, MYL11, MYL5, MYOD1, MYOG, MYOT, MYOZ1, MYOZ2, N4BP2L1, NAA50, NDUFA3, NDUFA5, NDUFAF8, NDUFB7, NDUFB9, NDUFC1, NDUFS2, NDUFS3, NDUFS5, NDUFV3, NEB, NEXN, NFE2L1, NFIX, NIPSNAP2, NRAP, NUTF2, OAZ1, OSBPL1A, OTUD1, PABPN1, PACSIN3, PCMT1, PDAP1, PDCD5, PDE4B, PDE4DIP, PDHA1, PDK4, PDLIM3, PDLIM5, PEBP4, PERP, PFDN2, PFKM, PGAM2, PGM1, PHF20, PHLDA3, PHPT1, PITX2, PKIG, PLIN2, PLIN3, PM20D2, PMAIP1, PNISR, POLR2I, PPDPF, PPP1CA, PPP1R14C, PPP1R3A, PRDX6, PRKAR1A, PSMA7, PSMB5, PSMD4, PTP4A1, PTP4A3, RAB10, RAB18, RAMP1, RBFOX1, RBM24, RETREG1, RNF115, RPL37A, RPL3L, RPLP1, RPS19BP1, RRAD, RTN4, RYR1, S100A1, S100A13, SDHA, SEMA6C, SET, SLC25A3, SLC25A4, SLN, SMC5, SMPX, SMYD4, SNAPIN, SNRNP25, SNX7, SRP54, SRPK3, SRRM2, STAC3, STARD7, SURF1, SVIL, SYNC, SYNGR2, SYNPO2, TAF7, TCAP, TCEA3, TECR, TMEM134, TMEM38A, TMEM38B, TMEM52, TNNC1, TNNC2, TNNI1, TNNI2, TNNT3, TP53I3, TPM1, TPM2, TRDN, TRIM55, TRIM63, TSPAN7, TSSC4, TTN, TUBA4A, TUBB, TXLNB, UBAC1, UBC, UBE2G1, UNC45B, UQCC2, UQCR10, UQCRQ, USP13, VPS36, XIRP2, YBX1, YBX3, YPEL3, ZBTB16, ZFAND5, ZNF428

Column: elife-51576-supp3.xlsx-Supplemental_Table_S25_Hey1Spry-gene
Caption: and CHRDL2 and the SPRY1low/neg/HEY1low/neg group (CYCS, ElF4A1, MTIX, PDK4, SOD2 and CYR61) respectively (**Supplementary file 3**)  Genes differentially expressed in the SPRY1/HEY1 high expressing satellite cells
Genes (141): ADAMTS5, ANGPTL4, ANXA1, AOPEP, APOC1, ARID5B, ARL6IP5, BAZ1A, BRI3, C11orf96, CAMK2N1, CCN1, CCN2, CD151, CD81, CDC42EP4, CDKN1A, CDKN1C, CHD1, CHODL, CHRDL2, CHRNA1, CITED4, COL1A2, CSRNP1, CXCL2, CXXC5, CYCS, DBP, DDAH2, DDX21, DDX5, DEPP1, DLK1, DNAJA1, EIF4A1, ELL2, EMP1, ERFE, FGFR4, FKBP5, FN1, FTH1, GADD45G, GAS1, GLIPR2, GNAI2, GNAS, GPX3, H3-3A, HEY1, HMGB3, HMGN2, HNRNPDL, ID2, KANK2, KLF4, KLF6, LDLR, LGALS3, LMNA, LTBP4, MAFF, MBP, MLF1, MT1A, MT1E, MT1G, MT1M, MT1X, MT2A, MTHFD2, MXRA7, MXRA8, MYF5, MYF6, NAMPT, NFATC2, NFKBIA, NNMT, NOTCH3, NPTX2, NR4A1, P4HA2, PALLD, PAX7, PDGFA, PDK4, PDLIM4, PEG10, PHLDA3, PLAC9, PLCG2, PPP1R15A, PROX1, RBMX, RGS2, RHOBTB3, RPL13A, RPL17, RPL21, RPL31, RPL36A, RPL39, RPL41, RPL7, RPLP2, RPS17, RPS20, RPS26, RPS6, RRAS, RSRP1, RXRG, S100A13, S100A4, SARAF, SAT1, SELENOS, SF3B6, SIX1, SLC25A6, SNU13, SOD2, SPRY1, SYTL2, TAGLN, TCF4, TGFBI, TIPARP, TPD52L1, TPPP3, TRDN, TXNIP, U2AF1, UBB, UBC, VEGFB, YPEL3, ZBTB16, ZFAND5

Column: elife-51576-supp1.xlsx-Cluster_1-gene
Caption: cluster was characterized by the top differentially expressed genes, shown in Figure 1e and **Supplementary file 1**  Genes differentially expressed in each cluster for the combined vasti lateralis samples
Genes (128): ADAMTS1, ADM, ADRB2, AMD1, ARID5B, ARL6IP1, ATF3, BAG3, BRD2, BTG1, BTG2, C11orf96, CALM1, CCN1, CCNL1, CDKN1A, CDKN2AIP, CEBPB, CEBPD, CHD1, CITED2, CSRNP1, CYCS, DDIT3, DDX3X, DDX5, DNAJA1, DNAJB1, DNAJB4, DUSP1, DYNLL1, EGR1, EIF1, EIF4A2, EIF4A3, EIF5, ELL2, ERO1B, FAM53C, FILIP1L, FOS, FOSB, FUS, GADD45B, GTF2B, H2AX, H2AZ1, HBEGF, HERPUD1, HEXIM1, HSP90AA1, HSP90AB1, HSPA1A, HSPA1B, HSPA2, HSPA8, HSPH1, ID1, ID2, ID3, ID4, IER2, IER3, IER5, IER5L, IFRD1, ING1, INTS6, IRF1, JUN, JUNB, JUND, KLF2, KLF4, MAFB, MAFF, MAP1LC3B, MARCKSL1, MCL1, MIDN, MLF1, MT1A, MYADM, MYC, NAMPT, NASP, NEU1, NFIL3, NFKBIA, NR4A1, NUDT4, NUFIP2, ODC1, PCF11, PLK2, PPP1R10, PPP1R15A, RBBP6, RBM39, RHOB, RND3, RSRP1, SAP18, SAT1, SERTAD1, SFPQ, SKIL, SOCS3, SRSF3, SRSF7, TIPARP, TLE4, TOB1, TOP1, TRA2A, TSPYL2, TUBB2A, TUBB4B, UBB, UBC, UBE2S, WEE1, WSB1, YBX3, ZC3H12A, ZFAND5, ZFP36, ZFP36L1

Column: elife-51576-supp1.xlsx-Cluster_2-gene; elife-51576-supp1.xlsx-Cluster_2-Unnamed_7
Genes (6): APOE, CHRDL2, CXCL14, GNAS, PLCG2, SPARCL1

Column: elife-51576-supp1.xlsx-Cluster_3-gene
Genes (12): CFD, DDIT4, DEPP1, FAM13C, GPX3, MT1A, MT1E, MT1M, MT1X, MT2A, SOX4, SOX8

Column: elife-51576-supp1.xlsx-Cluster_4-gene
Genes (65): ANXA2, BAZ1A, BIRC3, C11orf96, C1R, CAV1, CCL2, CCN2, CD151, CD44, CD63, CHODL, COL1A1, COL1A2, DAG1, DDX21, DLK1, EIF4A1, EMP3, ENO1, FABP5, FRZB, GPM6B, GPX1, IER3, IFITM2, IFITM3, IGFBP2, IL32, IRF1, LGALS3, LMNA, MAP1LC3A, MGP, MT1A, MT2A, NAMPT, NFKB2, NFKBIA, NNMT, NPTX2, PFN1, PKM, PLEKHA4, PSME2, PTMS, REL, RELB, S100A10, S100A11, S100A13, SH3BGRL3, SOD2, TAGLN, TIMP1, TMSB10, TMSB4X, TMT1B, TNFAIP2, TNFRSF12A, TUBA1B, TUBA1C, TYMP, UGCG, WTAP

Column: elife-51576-supp1.xlsx-Cluster_5-gene
Genes (43): ANXA1, ANXA2, BTC, CAPN2, CAV1, CAVIN1, CCN2, CD44, CD82, CD9, CD99, CLDN5, CLU, COL18A1, COL1A2, COL3A1, COL6A1, COL6A2, DKK3, EMP3, GLIPR2, GPX4, GSN, HCFC1R1, IGFBP6, ITIH5, KLF6, LGALS1, LGALS3, LMNA, MGP, PKM, PLP2, S100A10, S100A11, S100A3, S100A4, S100A6, TAGLN2, TMSB4X, TPPP3, TUBA1C, VIM

Column: elife-51576-supp1.xlsx-Cluster_6-gene
Genes (158): ACTA2, ACTC1, ACTG1, ANKRD10, ANKRD65, ANXA6, APEX1, ARHGEF2, ATP1A1, ATP1B1, BCAM, BID, BIN1, C1QTNF3, C1orf122, CADM2, CCDC90B, CCND2, CCNG2, CD9, CDC42EP3, CDH15, CFH, CFHR1, CHADL, CHRNA1, CLDN5, COA4, COL15A1, COL18A1, COX6A2, CRYAB, CXXC5, CYB5A, CYB5R1, DAG1, DBI, DBN1, DIO2, DMPK, DUSP6, EMC10, ENO1, FGFR1, FITM1, FKBP1A, FLNC, FNDC5, FSCN1, FXYD6, GAPDH, GPC1, GPM6B, GUK1, H3-3A, HERC1, HES6, HMGB3, HNRNPA1, HOMER3, HS6ST2, HSPG2, IDH2, ITGB1, ITM2C, KLHL41, LAMP2, LASP1, LGALS1, LMNA, LMO4, MAB21L1, MAP6D1, MARCKS, MARCKSL1, MDH2, MDK, MEGF10, MEST, MGLL, MIF, MRAS, MYBPHL, MYL6B, MYOD1, MYOG, NACA, NEB, NES, NEU4, NFIX, NINJ1, NME1, NPM1, NREP, NUDT14, OLFML2B, OLFML3, PARP1, PDLIM3, PFN1, PGF, PHLDA3, PKIA, PLAC9, PLOD1, POLR2L, PPDPF, PPIA, PPP1R14B, PRELID1, PRR7, PTMA, PTMS, PURB, RASSF4, RBP1, RRAS2, RTKN, S100A16, SCRIB, SELENOW, SEMA6B, SERPINB9, SERPINF1, SET, SHD, SIRT2, SIX1, SLC12A2, SLC29A1, SLF2, SMARCD3, SOX4, SOX8, SPARC, SRM, STAC3, STMN1, SUB1, SVIL, TCF12, THBS4, TIMM13, TIMM8B, TLN2, TMEM123, TNFRSF18, TP53I3, TPM2, TSPAN3, TUBA1A, UBE2E3, UQCR10, UQCR11, VWA1, ZBTB20, ZNF106

Column: elife-51576-supp1.xlsx-Cluster_7-gene
Genes (69): ACTN1, ADAMTS1, ADAMTS5, ALDH1A3, ANGPTL4, APP, ATP1A2, CAMK2N1, CCL2, CCND1, CCND2, CD44, CD59, CHODL, CLU, CNN3, CRLF1, CRYAB, DIO2, DLK1, EPDR1, ERFE, FABP5, FGL2, FILIP1L, FN1, FRMD3, GLUL, GNB5, HHIP, IGF1, KCTD12, KRT17, LMO4, LSP1, MAP1B, MARCKS, MARCKSL1, MATN2, MDK, MEST, MRAP2, MYL6, MZT2A, NCKAP5L, NLGN4X, NPDC1, PALLD, PCBP4, PCDH7, PHLDA3, PLAC9, PTGDS, PTMS, RAB34, RASSF2, RBP1, RHOC, SCARA3, SCARA5, SFRP4, STIM2, STMN1, TAGLN, TFDP2, TMSB10, TSPAN5, TUBA1A, ZFYVE21

Column: elife-51576-supp1.xlsx-Cluster_8-gene
Genes (554): ABCA5, ABLIM2, ABRA, ACADVL, ACHE, ACO2, ACTA1, ACTC1, ACTN2, ACYP2, ADAMTSL4, ADCY2, ADI1, ADIRF, ADPRHL1, ADRM1, ADSL, ADSS1, AGL, AHNAK, AK1, AKAP1, AKAP19, AKAP6, AKAP9, ALDH2, ALDOA, ALPK3, AMOTL1, AMPD1, ANAPC11, ANGPT2, ANGPTL4, ANK1, ANK3, ANKRD23, ANKRD9, APOBEC2, ARG2, ARHGAP10, ARHGAP36, ARID5B, ARLN, ARPP21, ARRDC2, ARRDC3, ART3, ASB5, ASB8, ASPH, ATF3, ATP1A1, ATP1A2, ATP1B1, ATP2A1, ATP2A2, ATP5IF1, ATP5MC2, ATP5ME, ATP5MF, BAG3, BBC3, BEST3, BEX2, BHLHE40, BIN1, BLCAP, BTBD1, BTNL8, BUD23, C11orf96, C19orf47, CA3, CACNA1S, CACNA2D1, CACNB1, CACNG1, CACNG6, CALM1, CALML6, CAMK2B, CAP2, CAPN3, CARNS1, CASQ1, CASQ2, CAV3, CAVIN4, CCDC57, CCN1, CCNG1, CCSER2, CDC37L1, CDC42EP3, CDKN1A, CEBPA, CEBPG, CES2, CFL2, CFLAR, CKB, CKM, CLEC2B, CLTB, CMBL, CMYA5, CNBP, COBL, COL19A1, COQ8A, CORO6, COX14, COX17, COX5A, COX5B, COX6A2, COX7A1, COX7B, COX8A, COXFA4, CPE, CPEB4, CRYAB, CSDE1, CSRP3, CTNNAL1, CUTC, CYB5R1, CYSTM1, DBI, DCAF6, DCXR, DDB1, DDX3Y, DEPTOR, DES, DGCR6, DGKD, DIAPH1, DMD, DMPK, DNAH11, DNAJA1, DNAJB1, DNAJB5, DTNA, DUSP23, DUSP26, ECH1, EEF1A2, EEF2, EFCAB7, EGR1, EHBP1L1, EIF1AY, EIF4E2, ELN, ELOB, EMC10, ENO3, ERRFI1, ETS2, FABP3, FADS1, FAM174B, FAM177A1, FAM184B, FBXO32, FBXW5, FDFT1, FDXR, FEM1A, FGGY, FHL1, FHL2, FHL3, FILIP1, FIS1, FITM1, FKBP3, FKBP5, FLNC, FOSB, FOSL2, FOXO3, FSD1L, FST, FXR1, FXYD1, GADD45A, GADD45B, GADD45G, GAMT, GAPDH, GAS6, GBE1, GGT7, GLUL, GMPR, GPD1, GPRC5C, GREM1, GYG1, H1-2, H2AJ, HADH, HES1, HES6, HHATL, HIGD2A, HINT1, HRAS, HRC, HSDL2, HSF2, HSP90AA1, HSPA1A, HSPA1B, HSPB1, HSPB2, HSPB3, HSPB6, HSPB7, HSPB8, HSPH1, HTATSF1, ID1, ID3, IDH2, IER2, IER3, IER5, IGF2, IL32, INPP4B, IRF1, ITGA10, JAK1, JPH1, KDM6B, KIAA1217, KIF1B, KIF1C, KLF10, KLF5, KLHL40, KLHL41, KPNA3, KTN1, LACTB, LDB3, LDLR, LGI4, LIMCH1, LMCD1, LMO2, LMO7, LMOD2, LMOD3, LNPK, LPIN1, LRRC2, LRRC28, LRRC39, LRRK2, LSM4, MACROD1, MAFA, MAFF, MAGED2, MAP1LC3B, MAP3K20, MAP3K7CL, MAP4, MAP7D1, MAST4, MATR3, MB, MBNL1, MCL1, MDM2, MEF2C, MEF2D, METRNL, MGST3, MID1IP1, MIDN, MKNK2, MKRN1, MLF1, MLIP, MRPL33, MRPL40, MRPL57, MRPS6, MSI2, MT-CO1, MT1E, MT1X, MT2A, MTSS1, MYADM, MYBPC1, MYBPC2, MYF6, MYH1, MYH2, MYH8, MYL1, MYL11, MYL12A, MYL5, MYL6B, MYOD1, MYOG, MYOM1, MYOM2, MYOM3, MYOT, MYOZ1, MYOZ2, NAA50, NAMPT, NDUFA1, NDUFA13, NDUFA3, NDUFB1, NDUFB10, NDUFB11, NDUFB2, NDUFB9, NDUFC1, NDUFS4, NDUFS5, NDUFS7, NEB, NEXN, NFE2L1, NFIL3, NHLH2, NIBAN1, NIPSNAP2, NR4A1, NRAP, NRBF2, NRG2, NRIP1, OBSCN, OSBPL1A, OSBPL6, OTUD1, PACSIN3, PARD3, PCNT, PDE4B, PDE4DIP, PDHA1, PDK4, PDLIM3, PDLIM5, PDLIM7, PEBP4, PERP, PFKM, PGAM2, PGM1, PHPT1, PITX2, PKDCC, PKIA, PKIG, PLA2G15, PLA2G4C, PLCD3, PLEC, PLIN2, PLIN3, PLN, PM20D2, PMAIP1, PNISR, POLR2I, POLR2L, POPDC2, PPDPF, PPP1R12B, PPP1R14C, PPP1R15A, PPP1R2, PPP1R27, PPP1R3A, PPP1R3C, PPP2R1A, PPP2R3A, PPP2R3B, PRDX2, PRDX6, PREPL, PRKAA2, PRKAR1A, PRRX1, PRUNE2, PSMA7, PSMB5, PSMB6, PSMC3, PSMD4, PTP4A1, PTP4A3, PTPN14, PYGM, RAB10, RAD23A, RAMP1, RAPH1, RBFOX1, RBM24, RBM38, RBM8A, RETREG1, RGS2, RNF115, RORA, RPL13A, RPL23A, RPL31, RPL37A, RPL3L, RPLP1, RPS16, RPS25, RPS27L, RRAD, RRAGD, RSRP1, RTN4, RYR1, S100A1, S100A13, SAA1, SCN1B, SCN3B, SEC14L1, SELENOK, SEMA6C, SERTAD3, SESN1, SF3B6, SGCG, SGK1, SH3BGR, SLC16A10, SLC25A33, SLC25A4, SLC7A6, SLN, SLPI, SLX9, SMAD3, SMG1, SMPX, SMTNL1, SMYD1, SNRNP25, SNTA1, SNU13, SNX7, SOD2, SOX4, SOX7, SPAG7, SPPL2A, SRPK3, SSH2, STAC3, STARD7, STAT3, STIM1, STOM, SVIL, SYNC, SYNGR2, SYNM, SYNPO2, SYNPO2L, TACC2, TAF7, TAX1BP1, TCAP, TCEA3, TEAD4, TFEB, TGFB1, TLE1, TMEM182, TMEM245, TMEM38A, TMEM38B, TMEM52, TMOD1, TNFRSF12A, TNNC1, TNNC2, TNNI1, TNNI2, TNNT1, TNNT3, TNS1, TOMM7, TP53I3, TP63, TPM1, TPM2, TPM3, TRDN, TRIM54, TRIM55, TRIM63, TRIM7, TSPAN3, TSPAN7, TTN, TUBA4A, TUBB, TXLNB, TXNIP, U2AF1, UBAC1, UBC, UBE2B, UBE2D1, UBE2G1, UCP2, UNC45B, UQCC2, UQCC5, UQCR10, UQCRC1, UQCRQ, USO1, USP13, USP53, USP54, UTP11, VCL, XIRP1, XIRP2, YBX1, YBX3, YWHAG, ZBTB16, ZFP36L1, ZNF106, ZNRF1

Column: elife-51576-supp1.xlsx-Cluster_9-gene
Genes (522): ABCA5, ABLIM2, ABRA, ACADVL, ACHE, ACO2, ACTA1, ACTC1, ACTN2, ACYP2, ADAMTSL4, ADCY2, ADI1, ADIRF, ADPRHL1, ADRM1, ADSL, ADSS1, AGL, AHNAK, AK1, AKAP1, AKAP19, AKAP6, AKAP9, ALDH2, ALDOA, ALPK3, AMOTL1, AMPD1, ANAPC11, ANGPT2, ANK1, ANK3, ANKRD23, ANKRD9, APOBEC2, ARG2, ARHGAP10, ARHGAP36, ARID5B, ARLN, ARPP21, ARRDC2, ARRDC3, ART3, ASB5, ASB8, ASPH, ATP1A1, ATP1A2, ATP1B1, ATP2A1, ATP2A2, ATP5IF1, ATP5MC2, ATP5ME, ATP5MF, BAG3, BBC3, BEST3, BEX2, BHLHE40, BIN1, BLCAP, BTBD1, BTNL8, BUD23, C19orf47, CA3, CACNA1S, CACNA2D1, CACNB1, CACNG1, CACNG6, CALM1, CALML6, CAMK2B, CAP2, CAPN3, CARNS1, CASQ1, CASQ2, CAV3, CAVIN4, CCDC57, CCNG1, CCSER2, CDC37L1, CDC42EP3, CDKN1A, CEBPA, CEBPG, CES2, CFL2, CFLAR, CKB, CKM, CLEC2B, CLTB, CMBL, CMYA5, CNBP, COBL, COL19A1, COQ8A, CORO6, COX14, COX17, COX5A, COX5B, COX6A2, COX7A1, COX7B, COX8A, COXFA4, CPE, CPEB4, CRYAB, CSDE1, CSRP3, CTNNAL1, CUTC, CYB5R1, CYSTM1, DBI, DCAF6, DCXR, DDB1, DEPTOR, DES, DGCR6, DGKD, DIAPH1, DMD, DMPK, DNAH11, DNAJB5, DTNA, DUSP23, DUSP26, ECH1, EEF1A2, EEF2, EFCAB7, EHBP1L1, EIF1AY, EIF4E2, ELN, ELOB, EMC10, ENO3, ERRFI1, ETS2, FABP3, FADS1, FAM174B, FAM177A1, FAM184B, FBXO32, FBXW5, FDFT1, FDXR, FEM1A, FGGY, FHL1, FHL2, FHL3, FILIP1, FIS1, FITM1, FKBP3, FKBP5, FLNC, FOSL2, FOXO3, FSD1L, FST, FXR1, FXYD1, GADD45A, GADD45G, GAMT, GAPDH, GAS6, GBE1, GGT7, GLUL, GMPR, GPD1, GPRC5C, GYG1, H1-2, H2AJ, HADH, HES1, HES6, HHATL, HIGD2A, HINT1, HRAS, HRC, HSDL2, HSF2, HSPB1, HSPB2, HSPB3, HSPB6, HSPB7, HSPB8, HTATSF1, IDH2, IER5, IGF2, IL32, INPP4B, ITGA10, JAK1, JPH1, KIAA1217, KIF1B, KIF1C, KLF10, KLF5, KLHL40, KLHL41, KPNA3, KTN1, LACTB, LDB3, LGI4, LIMCH1, LMCD1, LMO2, LMO7, LMOD2, LMOD3, LNPK, LPIN1, LRRC2, LRRC28, LRRC39, LRRK2, LSM4, MACROD1, MAFA, MAGED2, MAP1LC3B, MAP3K20, MAP3K7CL, MAP4, MAP7D1, MAST4, MATR3, MB, MBNL1, MCL1, MDM2, MEF2C, MEF2D, MGST3, MID1IP1, MIDN, MKNK2, MKRN1, MLIP, MRPL33, MRPL40, MRPL57, MRPS6, MSI2, MT-CO1, MT1E, MT1X, MT2A, MTSS1, MYBPC1, MYBPC2, MYF6, MYH1, MYH2, MYH8, MYL1, MYL11, MYL12A, MYL5, MYL6B, MYOD1, MYOG, MYOM1, MYOM2, MYOM3, MYOT, MYOZ1, MYOZ2, NAA50, NAMPT, NDUFA1, NDUFA13, NDUFA3, NDUFB1, NDUFB10, NDUFB11, NDUFB2, NDUFB9, NDUFC1, NDUFS4, NDUFS5, NDUFS7, NEB, NEXN, NFE2L1, NFIL3, NHLH2, NIBAN1, NIPSNAP2, NRAP, NRBF2, NRG2, NRIP1, OBSCN, OSBPL1A, OSBPL6, OTUD1, PACSIN3, PARD3, PCNT, PDE4B, PDE4DIP, PDHA1, PDK4, PDLIM3, PDLIM5, PDLIM7, PEBP4, PERP, PFKM, PGAM2, PGM1, PHPT1, PITX2, PKDCC, PKIA, PKIG, PLA2G15, PLA2G4C, PLCD3, PLEC, PLIN2, PLIN3, PLN, PM20D2, PMAIP1, PNISR, POLR2I, POLR2L, POPDC2, PPDPF, PPP1R12B, PPP1R14C, PPP1R2, PPP1R27, PPP1R3A, PPP1R3C, PPP2R1A, PPP2R3A, PPP2R3B, PRDX2, PRDX6, PREPL, PRKAA2, PRKAR1A, PRRX1, PRUNE2, PSMA7, PSMB5, PSMB6, PSMC3, PSMD4, PTP4A1, PTP4A3, PTPN14, PYGM, RAB10, RAD23A, RAMP1, RAPH1, RBFOX1, RBM24, RBM38, RBM8A, RETREG1, RGS2, RNF115, RORA, RPL13A, RPL23A, RPL31, RPL37A, RPL3L, RPLP1, RPS16, RPS25, RPS27L, RRAD, RRAGD, RSRP1, RTN4, RYR1, S100A1, S100A13, SAA1, SCN1B, SCN3B, SEC14L1, SELENOK, SEMA6C, SERTAD3, SESN1, SF3B6, SGCG, SGK1, SH3BGR, SLC16A10, SLC25A33, SLC25A4, SLC7A6, SLN, SLPI, SLX9, SMAD3, SMG1, SMPX, SMTNL1, SMYD1, SNRNP25, SNTA1, SNU13, SNX7, SOX7, SPAG7, SPPL2A, SRPK3, SSH2, STAC3, STARD7, STAT3, STIM1, STOM, SVIL, SYNC, SYNGR2, SYNM, SYNPO2, SYNPO2L, TACC2, TAF7, TAX1BP1, TCAP, TCEA3, TEAD4, TFEB, TGFB1, TLE1, TMEM182, TMEM245, TMEM38A, TMEM38B, TMEM52, TMOD1, TNFRSF12A, TNNC1, TNNC2, TNNI1, TNNI2, TNNT1, TNNT3, TNS1, TOMM7, TP53I3, TP63, TPM1, TPM2, TPM3, TRDN, TRIM54, TRIM55, TRIM63, TRIM7, TSPAN3, TSPAN7, TTN, TUBA4A, TUBB, TXLNB, U2AF1, UBAC1, UBC, UBE2B, UBE2D1, UBE2G1, UCP2, UNC45B, UQCC2, UQCC5, UQCR10, UQCRC1, UQCRQ, USO1, USP13, USP53, USP54, UTP11, VCL, XIRP1, XIRP2, YBX1, YBX3, YWHAG, ZBTB16, ZNF106, ZNRF1

Column: elife-51576-supp1.xlsx-Cluster_10-gene
Genes (61): ADAR, APOL2, APOL6, B2M, BST2, C1R, C1S, CIMAP1B, CLU, EIF2AK2, EPSTI1, FABP5, GBP1, GBP2, HERC5, HLA-A, HLA-B, HLA-C, HLA-E, HLA-F, IFI16, IFI27, IFI35, IFI44, IFI44L, IFI6, IFIT1, IFIT2, IFIT3, IFITM2, IFITM3, IRF1, IRF7, IRF9, ISG15, LAP3, LGALS3BP, LY6E, MX1, OAS1, PARP14, PARP9, PLAAT4, PLSCR1, PSMB8, PSMB9, PSME1, PSME2, RIGI, RNF213, SHFL, SLFN5, SP100, STAT1, STAT2, TAP1, TNFAIP2, TRIM22, TYMP, UBE2L6, XAF1
